Paper: PMC4488364
Gene lists read by software from the paper's tables and supplementary files (Rummagene). Names were converted to human gene symbols, whatever the organism studied; row order is not kept.

Column: pone.0131039.s003.xlsx-Sheet1-Unnamed_3
Caption: Results are summarized from S2 and **S3**  Gene annotations of the common SNP pairs between two Europe populations (CEU and TSI), with the composite digenic LD being significantly smaller than the maximum zygotic LD (p-value<10−9).(XLSX)  Click here for additional data file
Genes (383): A2ML1, AADAT, ABCC2, ABCC4, ABHD5, ABLIM1, ACP3, ADAMTSL2, ADCY10, ADCY8, ADGRL3, ADRA1A, ADTRP, AGMO, AKAP10, AKAP9, ALK, AMDHD1, ANKH, ANO2, ANO4, ANO9, APBB1IP, APELA, ARFGAP1, ARFGEF3, ARHGAP21, ARHGAP24, ARHGEF3, ARMC2, ASB15, ASIC2, ASIP, ATAD5, ATG7, ATP2B2, ATP6V1C1, ATP9B, ATPAF1, ATPSCKMT, ATRNL1, BAG5, BBX, BCAR3, BCL11B, BIK, BMP6, BMPR1B, C10orf90, C3orf70, CA8, CACNA1E, CACNA2D3, CACNG4, CAMK2D, CAPRIN2, CAPS2, CCDC102B, CCSER1, CD28, CD33, CD48, CDCA7L, CDH13, CDH4, CDK6, CELF4, CEP164, CFAP61, CHD7, CHODL, CIMIP1, CLMN, CLOCK, CLYBL, CNTN5, COL4A1, COL5A3, COX10, CPNE4, CPT1A, CRB1, CSDE1, CSGALNACT1, CSMD2, CSTPP1, CTIF, CTNNA3, CTU1, CUL1, CYFIP1, CYP4F12, DCC, DDX1, DGKB, DGKH, DIP2B, DISC1, DLG2, DLGAP2, DNAH9, DNAJC15, DNM3, DOCK3, DPP10, DPP6, DPT, DSCAM, ECT2L, EFCAB14, EFCAB6, EGR1, EHD3, ELAVL4, ELF2, ELMO2, EPB41L5, EPHA6, ERGIC1, ERN1, FAIM2, FAM107B, FAM133B, FAM149A, FAM184B, FAM204A, FAM53A, FAM53B, FGGY, FRMD3, FRMD4A, GABRR2, GALNT14, GALNT17, GALNTL6, GAS2, GAS7, GATD1, GFM2, GLI3, GLTP, GLYATL1, GMDS, GPD2, GRID2, GRIK4, GRXCR1, GSE1, GTF2H1, GXYLT2, HAO1, HDAC9, HEXB, HHAT, HOXC13, HRH4, HSD11B1, IBTK, IFRD1, IGSF21, IL33, IQGAP2, IRAG1, IRAK3, IRF2, ITCH, ITGA8, ITGA9, ITPK1, KAZN, KCNH5, KCNMB2, KDM2B, KIAA1217, KIF16B, KLK14, KRR1, KSR2, KYNU, L2HGDH, LARGE1, LHFPL2, LIMD1, LRP11, LRP1B, LRP2, LRRFIP1, LRRFIP2, LTBP2, MAD1L1, MAGI3, MALRD1, MAP3K19, MAPK4, MAVS, MBNL1, MCTP1, MED12L, MICU3, MMD, MMP16, MPP7, MPPED1, MRO, MRPS28, MRPS9, MTMR7, MTSS1, MTURN, MTUS2, MUC22, MYF6, MYO5B, MYOM2, NADK, NALF1, NAV2, NBEA, NCAM2, NDST3, NDUFS4, NEK7, NIPA2, NLGN1, NPAS2, NPR2, NRG3, NTN4, NYNRIN, OCSTAMP, OPCML, P4HA3, PADI2, PAM, PARD3, PARD3B, PCDH15, PCDH9, PCMT1, PCSK2, PCSK5, PDE3A, PDE4B, PDE4D, PDHX, PDZD2, PHTF1, PIBF1, PLCB1, PLEKHG1, PLPPR1, PLXNA4, PPARGC1A, PPFIA1, PPP4R2, PRKCB, PRMT8, PRPF18, PRSS38, PSMA8, PSORS1C1, PTCHD4, PTPN14, PTPN22, PXDNL, RAB3GAP1, RAB3GAP2, RAB6B, RALGAPA2, RAPGEF1, RBFOX1, RBMS3, RDH12, REDIC1, REN, RGS6, RIC1, RIMS2, RIN2, RNF212B, ROBO2, ROR1, RORA, RPH3A, RPL31, RPL3L, RSBN1, RTN4IP1, SAMD12, SARNP, SCD5, SCEL, SDK1, SEMA5A, SEMA5B, SERPINB1, SERPINI2, SGCZ, SH3PXD2A, SLC14A2, SLC27A6, SLC2A4RG, SLC39A9, SLC47A1, SLC49A4, SLC5A12, SLF1, SLURP1, SMAD7, SMG5, SMPDL3B, SNN, SNX10, SNX29, SNX4, SOCS2, SORCS1, SOS1, SOX6, SPATS2, SPOCK3, SPP2, SPTBN1, SPTBN4, SRBD1, SRRM3, SSBP2, SSX2IP, ST6GAL2, STAB2, STARD3NL, STK24, SUCLG2, SYNE1, SYT10, TBC1D8, TCP11L1, TENM2, TGFBR2, TGFBR3, TGM7, THOC1, TMED3, TMEM132D, TMEM79, TMOD1, TMTC2, TNFRSF1B, TNNC2, TNS3, TP53I11, TPD52, TPD52L1, TPK1, TRAK1, TRANK1, TRAPPC9, TRIM60, TRIM67, TRPM3, TSC22D1, TSPAN18, TSPO, TTC39C, TVP23A, TXNDC11, UNC13C, VPS13C, VPS8, VSIG10, WBP2NL, WDPCP, WDR49, WDR7, WWOX, XPO7, ZC3H7A, ZFPM2, ZNF215, ZNF239, ZNF33B, ZRANB3, ZSCAN5A

Column: pone.0131039.s003.xlsx-Sheet1-Unnamed_6
Genes (399): A2M, A2ML1, AADAT, ABCC4, ABHD5, ABLIM1, ACADM, ADCY10, ADCY8, ADGRL3, ADTRP, AGMO, AHRR, AKAP10, AKAP9, ALK, AMDHD1, ANKH, ANO2, ANO4, ANXA10, APBB1IP, APELA, ARHGAP21, ARHGAP24, ARL15, ARMC2, ARRB1, ARSG, ASB15, ASIC2, ATG7, ATP11A, ATP2B2, ATP8A1, ATPSCKMT, ATRNL1, BAALC, BCAR3, BCL11B, BFSP1, BKGD, BMP6, BMPR1B, BMS1, C10orf90, C5orf47, CA8, CABP4, CACNA1E, CACNA2D3, CACNG3, CACNG4, CALN1, CAMK2D, CAPRIN2, CCDC102B, CCDC185, CCDC62, CCSER1, CCT3, CD33, CD48, CDH13, CDK17, CDK6, CELF4, CFAP61, CHODL, CIITA, CLMN, CLUL1, CLVS1, CLYBL, CNTN5, COA8, COL20A1, COL4A1, COX10, CPEB4, CPNE4, CPT1A, CRB1, CRNKL1, CSGALNACT1, CSMD2, CSTPP1, CTNNA3, CTTN, CTU1, CUL1, CYFIP1, CYP4F12, DBH, DCC, DDX1, DDX60L, DENND10, DEUP1, DGKB, DIAPH3, DIP2B, DISC1, DLG2, DLGAP2, DMAC2L, DNAH9, DNM3, DNMBP, DOCK3, DPP10, DPP6, DPT, DSCAM, DSCAML1, DYM, DYNLRB1, ECT2L, EFCAB14, EFCAB6, EGR1, EHD3, ELAVL4, ELF2, ELMO1, ELMO2, ENKUR, ENOX1, EPB41L5, EPHA6, ERC2, ESYT1, ETAA1, FAM107B, FAM149A, FAM184B, FAM53B, FAT3, FGGY, FMNL3, FRMD3, FRMD4A, GABRR2, GALNT10, GALNT14, GALNTL6, GAS2, GAS7, GDA, GFM2, GLCE, GLI3, GLMP, GLTP, GLYATL1, GNAT3, GPD2, GRID2, GRIK4, GRK5, GRXCR1, GSE1, GTF2H1, GXYLT2, HDAC9, HHAT, HMCN2, HOMER2, HOMEZ, HRH4, HS3ST3B1, HSD11B1, IBTK, IFRD1, IFT140, IGSF21, IL17RD, IQGAP2, IRF2, ITCH, ITGA8, ITGA9, ITPK1, KAZN, KCNE3, KCNH5, KIAA1217, KIF15, KIF16B, KLF12, KLHL5, KLK14, KRR1, KYNU, LARGE1, LDHC, LGSN, LHFPL2, LRP11, LRP1B, LRP2, LRRFIP1, LTBP2, LYNX1, MAD1L1, MALRD1, MAP3K19, MAPDA, MBNL1, MCTP1, ME1, MED12L, MICU3, MINDY3, MPP7, MPPED1, MRO, MTSS1, MTUS2, MUC22, MYF6, MYH7, MYO5B, MYOM2, NALF1, NAV2, NBEA, NCAM2, NCKAP5, NDST3, NIPA2, NKAIN2, NKX6-1, NLGN1, NMU, NPR2, NRG3, NSD2, NTN4, NYNRIN, OCSTAMP, OPCML, P4HA3, PADI2, PAK5, PALLD, PANK2, PARD3, PARD3B, PCDH1, PCDH15, PCDH9, PCNX4, PCSK5, PDE4B, PDE4D, PDHX, PDIA4, PDZD2, PHF21A, PHTF1, PIP4K2B, PKD1L1, PLA2G4E, PLCE1, PLEKHG1, PLPPR1, PLXNA4, PMFBP1, PODXL, PPARGC1A, PPFIA1, PPIP5K2, PPP4R2, PRDX3, PRKCH, PRMT8, PRPF18, PRSS38, PSMA8, PSORS1C1, PTDSS2, PTPN14, PTPN22, PXDNL, RAB22A, RAB3GAP1, RAB3GAP2, RAB6B, RALGAPA2, RAPGEF1, RAVER1, RBFOX1, RBMS3, RDH12, REN, RGS6, RIC1, RIMS2, RIN2, RNF212B, ROBO2, ROR1, RPH3A, RPL31, RSL1D1, RTN4IP1, SACM1L, SAMD12, SCD5, SCEL, SDK1, SEMA5A, SEMA5B, SERPINB1, SERPINB6, SGCZ, SH3PXD2A, SIGLEC9, SIGLECL1, SLC13A3, SLC14A2, SLC16A12, SLC27A6, SLC2A13, SLC2A4RG, SLC39A9, SLC7A2, SLCO1C1, SMC2, SMCO4, SMPDL3B, SNX10, SNX29, SNX4, SORCS1, SOS1, SPOCK3, SPP2, SPTBN1, SPTBN4, SRBD1, SRP54, SSBP2, SSX2IP, ST6GAL2, STAB2, STARD3NL, STK11, STK24, STXBP6, SUV39H2, SYNE1, SYT10, TBC1D8, TCHP, TCP11L1, TENM2, TENM3, TGFBR2, TGFBR3, TMEM132D, TMOD1, TMTC2, TNFRSF1B, TNS3, TP53I11, TPD52, TPD52L1, TPK1, TRAK1, TRAPPC9, TRIM60, TRIM67, TSPAN18, TTC39C, TTN, TUSC3, TVP23A, UHRF2, UNC13C, UVRAG, VPS13C, VPS8, VSIG10, WDPCP, WDR49, WDR7, WWOX, XPO7, ZBP1, ZC3H7A, ZFP64, ZFPM2, ZMAT3, ZNF215, ZNF598, ZRANB3, ZXDC

Column: pone.0131039.s002.xlsx-Sheet1-Unnamed_6
Caption: d<0’s that are distributed on all autosomes except Chrs 14, 15, 20, and 22 (**S2 Table**)  Gene annotations of the common SNP pairs among three Asia populations (CHB, CHD, and JPT), with the composite digenic LD being significantly smaller than the maximum zygotic LD (p-value<10−9).(XLSX)  Click here for additional data file
Genes (22): ADAMTS9, CCR6, CEP43, CSMD1, DOT1L, ENOX1, FBXO32, GRM5, JSRP1, KIF13A, KITLG, LEPR, LRRC4C, MCHR2, MLLT3, NOTCH4, PLXDC2, SHISA9, TM9SF3, USP16, VKORC1L1, VTI1A
